Paper: PMC4396075
Source: Rummagene, which extracts columns of genes from supplementary tables. Genes are given as human symbols even where the study used another organism, and not in the table's order.

Column: 12967_2015_475_MOESM2_ESM.xlsx-Protein_IDs_for_scores-Unnamed_1
Genes (108): ANK1, ANXA3, APOA1, APOA2, APOA4, APOB, APOC1, APOC2, APOC3, APOD, APOE, APOL1, AZU1, BLVRB, BPI, C1QB, C1QC, C1RL, C3, C4A, C4BPA, C4BPB, C5, C7, C8A, C8B, C8G, C9, CA1, CA2, CALR, CAMP, CD63, CFB, CFD, CFH, CFI, CHIT1, CLIC1, CLU, CNFN, CPN2, CRNN, CTSG, CYBA, CYBB, DEFA1, ELANE, EPB41, EPB41L1, EPB41L3, EPB42, EPX, ERMAP, F12, FGA, FGB, FGG, FN1, GCA, GGACT, GYPA, GYPC, H2BC18, H4C1, HBA1, HBD, HBG2, HBM, HBQ1, HBZ, ITGAM, ITGB2, KEL, LCN2, LGALS7, LTF, MASP2, MMP8, MMP9, MNDA, MPO, MPP1, MUC5B, NCF2, NCF4, PLBD1, PLG, PRDX6, PRTN3, RHAG, RHCE, RNASE3, S100A12, S100A8, S100A9, SERPINB3, SLC14A1, SLC25A6, SLC29A1, SLC2A1, SLC4A1, SMIM1, SPTA1, SPTB, STOM, UMOD, VTN
